Source: Rummagene, which extracts columns of genes from supplementary tables. Genes are given as human symbols even where the study used another organism, and not in the table's order.

Genes (995): EGFR CD3E ARAP2 PTPRO MAP3K20 CACNA1I DPH1 KIFC3 DIAPH3 CTNS MAP3K9 RPL27A MICAL3 VEGFC DLK1 SOX7 SLC1A3 STX3 EEF1A1 GNA12 CFAP20DC PISD IGFBP7 CD82 FXYD1 SDK2 U2SURP PDE4DIP PLK3 IRF2BPL SUCLA2 NFE2L2 XXYLT1 BLVRB SYNPO ABCA10 SMU1 USP40 TBC1D1 MOV10L1 CSNK1E SMARCA2 PDE4D TBC1D2 PNOC SLC2A9 MACF1 TRMT11 SLC20A2 SOS1 HPCAL1 ST6GALNAC2 SRPK2 PDPN CHST7 CLCA1 FAM50B ERGIC1 MBP ANP32A WEE1 ASIC2 PKP2 SYN3 PDZD2 PSG4 CASZ1 CCDC90B TMEM17 RNF13 DHX16 ENTPD6 SPATS2L JMJD7-PLA2G4B BCKDHA YAF2 MMP14 HMCN1 AP1G1 CCT6A COL12A1 ATP12A ALDOA DAO MGRN1 NFATC4 GNAT1 ERCC1 DST IGF2BP2 GALK1 GABBR1 PLCZ1 ROBO4 CRYL1 DGLUCY LTB4R FLNB CASP10 EXT1 ARRDC3 IVL FAF1 ZNF516 ANXA2 PPP6C UBE2H QRICH2 ELOVL6 CELF1 CHD9 CAST C2CD2 KCNH3 SMC5 IGFL2 MSRA POC1B BHLHE40 TBX15 HAPSTR1 HEXIM1 TRA2B MYCL RBMS3 IKBKB MAPK6 TMEM154 TEX10 BMAL2 MPZL1 FRMD4B SPIDR HSD11B1 TMLHE CFDP1 TFPI2 KCTD1 MTMR1 SULT1B1 XRCC3 IL1RAP ASPN NEMP2 SYNE2 BAIAP2 CDH3 GOLPH3 EIF3L SCYL1 MAP2K4 DAAM1 DKK1 CCND1 MRPL30 COMT EIF6 CIMIP1 RGS3 ARL2BP ITGB4 CAMK4 NCS1 PITPNM3 EFEMP1 PAX5 SNCG CKAP4 PACS1 PNMA1 TUSC3 MORC2 ST6GALNAC5 TNFAIP3 SEMA3A SMCHD1 STAT3 ERCC6 AAMP SBF2 ZNF345 MROH9 STRN TMEM11 BCL2L1 VEZF1 CXCL1 NEDD4L CSTB AIM2 OCIAD1 SERPINB5 LDLRAD3 FRYL CEBPG NRG2 SERTAD4 PLB1 NCKAP5 PCED1B KIF13A LAMA5 VEZT GLIPR1L2 EXTL1 ABTB3 DNASE1 ZNF462 AGO2 ENOSF1 PLEKHA2 STOX1 JMJD1C IGSF3 ASAP2 APLN YWHAQ BCAR3 CREG2 DENR DAPP1 SALL2 CCDC88C POLR2F RXRA IL31RA PTK2 PPP2R2A GRM5 TMED10 AIP TIAM1 ABCA5 SYNJ2 SLCO3A1 RIN3 FMN1 NRG1 PPP4R1 MACROD2 TGIF1 CAP1 PPP2R5C CSGALNACT1 CFAP46 CITED4 PRMT8 PDP1 AZU1 AURKAIP1 CCL20 KLRB1 DSG2 EDN1 VPS72 MESD DIP2A SLF2 SLC35G1 ZNF782 TMCC1 FBXO11 FCHO2 NRXN3 PXN RGS20 TMEM161B TACC2 PTHLH WDFY2 MBNL2 PRKCE DDX1 BCAS2 ADIPOR1 PKP1 LIMK2 DRC3 OAT YWHAH VAV2 TEAD1 AFG2A PARN LMNA ATP13A3 ERRFI1 SNX9 LRRFIP2 PJA1 CAMK1D LRRFIP1 ADAM9 PSG2 SEMA3C ETNK1 DDAH1 FTSJ1 TOGARAM2 PCBP3 KLF9 CLMB CAPRIN1 MYDGF KCNMA1 PFKFB2 CD151 SH3TC1 ATAD3A CD7 USP8 EPM2A SLIT2 CSPG4 THRA CAB39 CDKN2D PEX10 FAT2 INPP4B APOF LPAR2 PDGFC RNF168 DPF1 EIF3E FBLIM1 SLC8A2 EYA2 PRR15 DUSP1 CHST10 TRAPPC3 CDK5RAP2 YAP1 CAMLG SOX6 CLXN ANKRD2 SH3PXD2A RGS4 GHITM SH3BP4 SUPT7L HNRNPA3 SNUPN GSG1 MNT LAMA3 TSKU CHRNE NIPAL2 DENND5B MYO1D PIGL CRYZ MYLK A1BG TRIB2 CXCL8 CREB1 FAM9C HIPK2 SORL1 RAB3IP DUSP6 SGMS1 GAPDH FRMD5 GDPD4 RAP1GAP2 ANKRD11 LGALS3 MEAF6 ARHGAP23 ARHGAP26 UQCR10 ETS1 MKNK2 DIDO1 GUCA1A ING1 APBB2 SDC4 ERBB3 EOMES OVOL1 EPHA2 GGA2 WDHD1 SLC2A3 ATP2A2 RPS12 NR2C2 OR10G9 RAB31 RASAL2 MECOM NSD3 GNAI1 FRMD4A MYO18A SMURF2 IGF2R PRMT5 LYRM1 EHD4 EBF1 RPRD1A IGF2 TNFRSF18 KCNIP4 HK1 ARHGDIB TFAP2C SLC35F2 CAV1 THUMPD3 ZNF395 ACP2 MED15 TTC28 EPHB4 SOX12 CDC6 PPFIBP1 MTSS1 ANTXR2 DNAH9 MGAT5B HEG1 TLE5 MYH9 FGF8 ZNF608 DNAJC15 PARD6B ADAMTS6 SLC26A2 WNT7A CDCP1 CTSL SPTBN1 RUNX1 THSD7B BICD2 CDK4 BZW1 LRBA PTPRCAP MYO16 LDLR MSH4 RPTOR CD109 RAD51B BGLAP CCND2 GUCA1B IQCH TRIM34 DNAH3 MEGF8 PHF20 RAP1GDS1 RNF186 CDKAL1 EHF PPP1R3C CYP26B1 FGGY DEFB1 ACTN1 ADTRP ITGB6 RAP2B STAT4 RHOBTB2 ID1 ME3 TAF1B PLD2 FES NGF LTBR PEX26 DYNLL1 ARNT2 DOCK9 CLIP4 SPMAP2 CDK2 MTAP ERG SPTLC3 KIRREL1 VIRMA ANO4 CDH26 PITPNC1 LIN7C GNA13 SHB DNMBP ZBTB16 ATE1 LPCAT1 DAP3 MT1A SIAH2 SLC39A2 GLDC CLMN ANXA3 ZNHIT3 SLMAP TSPAN14 SMG7 DNAJA1 P2RY14 KEAP1 FCGRT ULBP2 ELOB SHISA6 TGFBI AREG PRKD2 SLC2A1 COL6A1 ST8SIA2 MEGF9 TONSL TOP3B HOPX RPL21 RAC1 RPS23 ACTR3B SLC9A9 PALLD NR6A1 FAT1 ROR1 FLRT3 SNAI2 LIMA1 ASCC1 GIMAP8 TMCC3 STON2 NAV2 CLDN12 DLGAP1 SEMA4B ARHGEF4 BAX BCR ISM1 AACS CAMK2N1 CCN1 GLTP VEGFA CHUK ADGRG1 HEXB PPP3CA DRG2 STK10 RAB38 HERC3 FKBP5 PADI1 SLC25A21 GART PPIF SPAG17 ARID5B NECTIN1 CDH13 TENM2 NFIA RNF216 ADGRG7 TBC1D9 CD9 IL20RB GPX7 OSBP2 VWA2 KCNG2 GPC5 IFNGR2 ID3 GSK3B JARID2 RAD18 SETD1B CHIC2 ATP5MC2 H1-3 LIPC SMAD3 ATP1B3 GNPNAT1 ZHX2 S100A2 F3 CLEC16A PRICKLE2 NINJ2 COL4A5 CPQ CD44 CPA1 APOO TGOLN2 MYEOV EXPH5 TRERF1 NIBAN2 CAPN2 NBPF15 BMP5 ARHGEF28 PNLIPRP3 STX4 MYOM1 NBEAL2 DDX47 GGCX CTBP2 TMEM216 THNSL1 ANKDD1A KLRC4 HPS1 VSNL1 PPL CTSW CDKN1A NPNT FERMT1 IL1B ACOT7 IVD SLC9A5 EPB41L2 PCDH7 EIF4B RETREG1 LRRC17 PDCD1LG2 NUAK2 TPD52 IRAK2 CCNI MOB3B LEKR1 ETV4 KLK10 ESYT2 KIAA1217 RHOH VMP1 LRIG1 OSER1 OR4D9 PKP3 MRPL38 COL17A1 GNG7 RUSC2 SNRPA HYI OGDH DAB1 FNIP2 RAD1 STAM2 NXN FGFBP1 MLIP GCLC COL7A1 MAP3K7CL CTTNBP2NL EHD1 TBX4 AQP3 GPR85 WDR91 PRPH2 FBXO31 SERPINH1 SDC1 BEST3 IER3 PADI2 IGFBP4 SNN PDE4A SEMA5A NT5E SVIL BLK YTHDC1 SCD LMO7 HMOX2 ZNF326 MIOS MAPKBP1 EYS HERC4 IL4R NFAT5 ARHGAP35 SERPINB2 SPOP RAPGEF2 SART3 ARHGAP18 TK2 SOWAHC SPTY2D1 HBEGF ST3GAL5 ALDOB KLF6 UBE2G1 GPSM2 SYPL1 KIAA0040 RACK1 SIPA1L3 SSR3 TRAK1 LZTS1 FBLN1 LDOC1 PARD3 KDM2B CD59 PPP1R3B CMIP CCNE1 FOLR1 MAB21L3 GPX4 ALCAM GKN1 PRDM1 GJA4 MAML3 CRYAA ALOX12 ZNF165 DCTN1 FBXL2 CD52 IER5 SERPINB1 SCARB1 WNT6 AMHR2 UBTF AFAP1 IPO9 P3H2 E2F2 TYMS MIPEP PLCH1 PAK6 ATP5PF BCL3 RPL3 ECM2 ADM FDFT1 ANXA1 APCDD1 UBP1 TBCD GTF2IRD1 WBP2 ADORA2B AOPEP GPRC5A PRMT1 TJP2 ZBTB38 AMN1 TAF15 ATP8A2 KRT6B ERN1 GRAMD2B TGFBR1 AMT THY1 IFI35 KLHDC4 SOCS3 STARD13 UBC NTRK2 LEMD1 IRS2 OR7C1 DLG5 PMS1 TRIP12 HSD11B2 TOX PRIM2 NANOS3 USP3 MET ZNF566 PPAT CAPNS1 ZBED5 PRKCQ ACTB SMAD7 CSF3 CHD2 ABAT NDUFB4 INPP1 SCG5 IRAG1 ITGB1 GRIK5 EIF5 ZBTB7C PHLDB2 FASLG BABAM2 IGF1R PRDM10 PLD5 CASQ2 ARL4D ITPR1 ABI1 NOTCH2 CXCR5 PRPF3 NDUFA7 MYO3B MYOF EEF1G NANS ZNF518A CRABP2 MEF2D ABCG2 SUCLG2 PRMT3 ITPK1 VPS29 RAB18 RAPGEF6 MRPL15 RGS12 CLDN20 BFSP1 TMEM242 AGK CDC25B EPHB3 ADIG TAMM41 CCK HSF2BP TFAP2A ASTN2 OSBPL10 ZBTB17 VCP FRMD6 GPR68 ARRB1 CACNB4 MALL BACH1 MLLT10 CDH23 FEM1B CISH XDH ERC1 GAB1 CTSH EVC ARHGAP4 TEK PTPN9 IREB2 TENM4 FCMR MB21D2 NDUFA9 GUK1 GET3 NEK7 TAGLN2 KIF17 CRACDL ARHGEF18 RFPL4B TTC39C MARK4 AGFG2 ACOX1 HSPG2 CRISPLD2 U2AF2 BICRA JPH2 AP4S1 FABP7 DCLRE1A WDFY1 EMP1 AHDC1 PRSS50 SCEL RWDD2B CENPI TCEA3 BCAS1 DENND2B JADE2 MEMO1 AUTS2 SLC1A5 CHD3 KANK1 SIGLEC15 AP1S3 IPO7 ADA HSPA8 GIPR BNC1 NPAS3 CHRNB1 DDX59 SLC12A6 AMOTL1 THBS2 DAPK2 NMT2 ASIC1 PSMC3 FBXO34 SLC7A11 PKM LRRC1 UAP1 DYNC2I1 SUPT16H MTHFD1L HOXA3 MAML2 AJAP1 TOPORS WDR5 DCTN4 MARF1 N4BP1 GNAL MLLT11 KCTD5 NDUFC2 GLI1 GRHL2 COL4A2 HNRNPF THSD4 B4GALT1 GRHL3 PRELID1 SERPINF1 PTPN13 GIT1 PLEKHG3 ALDH4A1 LRP11 TOP1
Column: mmc2.xlsx-MLV_clusters_in_KSCs-Closest_gene
Caption: the regions uniquely identified by MLV scanning in retrospectively defined KSCs (see list in **Table S1**)  Table S1. Regulatory Regions Identified in Retrospectively Defined KSCs by MLV Scanning, Related to Figure 6

Paper: PMC4834057
